Paper: PMC6240145 (part 14 of 16)
Gene lists read by software from the paper's tables and supplementary files (Rummagene). Names were converted to human gene symbols, whatever the organism studied; row order is not kept.

Column: EC-18-0329-s002.xlsx-OB_miRNA_targets-Unnamed_70
Caption: Supporting Data 1
Genes (524): TMEM39A, EYA4, PCDHA2, AREL1, DCP2, GFRA1, GREB1L, FAM217B, S1PR1, NUP37, HGSNAT, POMGNT1, FBXO24, TMPRSS7, SNX1, ZFYVE26, PCDHA13, TNFRSF14, KRT40, SSH2, CCNL1, ABRAXAS1, TSLP, GPR173, PTPRK, IFT172, UGT3A1, RASA4, TLK1, TUBG1, NR2F6, BCAT1, MAP3K9, FOXJ2, ZNF527, YBX3, RACGAP1, SRRD, TRANK1, TRPV3, ZNF626, MRPS18B, DICER1, TCTN3, HTR5A, PCDHA4, KANK2, TCP11, MOK, TSPAN14, DDX23, RABGGTA, FMNL3, LONRF2, INPP4A, CD200R1, NT5C1B-RDH14, ZNF676, GULP1, PCDHAC1, EPM2A, CD109, KLHL24, CCDC14, CD84, LSM7, KMT2C, LLPH, PHF6, LRRC70, ZNF721, EPS15L1, HAPLN1, GPR151, FIGN, DMAC1, PIP5KL1, CMTM3, KDM3B, ATP12A, PBK, VPS13B, DUOX1, GSTM2, MBNL2, DOK3, ZNF773, TP53TG3B, GPR176, JAZF1, CYFIP2, NCR3LG1, COMMD5, RHOA, GIN1, IGF1, DRP2, DST, SIAH3, FBXL5, SLC47A2, POU2F2, SNX27, LRRC15, RHBDD1, RNF217, C1orf198, WNT5A, NAPA, SLC1A5, ZNF257, STAM, RAB21, TNS1, CHCHD5, ZBTB25, TBR1, TMED5, CCDC50, ZNF430, CPEB2, MYH15, ITGA1, TMEM150A, TTL, ZNF677, MAPK11, SKIL, NCKAP1, INA, DNAH3, RCL1, UGGT1, PAEP, ST8SIA3, NIPA2, OPCML, SYCP2L, NEBL, PIGT, CACNB4, CPSF7, RNF24, ARHGEF12, ATP2B1, TINF2, UBXN4, TAT, URGCP, TMEM175, ERCC4, GSDMC, KRI1, RASSF1, ZNF343, SLC7A1, SLC46A3, DCP1B, MYSM1, SCAF4, CDC42BPG, NPTX2, PCDHA6, VWC2, USP24, LUZP1, CSGALNACT1, PPARG, NHEJ1, SIX1, PFAS, STK3, ALG3, GJA4, NRN1, COG4, ZNF280D, RNF145, HCLS1, PCDHA7, RGMA, POU3F3, PPARGC1B, SLF2, ZNF418, KAT7, BCL9, SMG6, BRK1, PKP4, SPIN3, BTN3A2, SLC24A2, USP34, FLT4, ZNF589, TP53TG3C, PBX2, CLVS2, ANKRD18B, ZNF92, LYPLA1, CDK17, ZNF324B, SLAMF1, LEPROT, ZBTB39, WHR1, TUBE1, OSBP, RAD51AP1, ATP6V1H, NFAT5, SLCO5A1, CD5, CACNA1E, LRRC36, IMPDH1, ZGRF1, HBP1, TCP11X2, SCN9A, TMEM117, PABIR2, SLC25A35, RRAS2, LUZP2, ANKRD36C, ZBTB43, OPN4, GLIPR2, DCAF11, UBP1, TNR, HIPK2, C19orf84, NEDD9, CELSR2, HOXC13, TMUB2, SLAMF7, KLRG1, SLC25A17, TBC1D15, RNASE3, RUNX1T1, CDC50B, ERGIC2, FUT9, RNASE2, NAIF1, DLG2, HFE, NTPCR, TLCD3B, DNM3, WFIKKN2, HAS3, UBE2L3, NRAS, ENDOU, NSD2, SERPING1, NOL4L, RYR3, CCDC178, ARFGEF3, PMP2, ATP8B1, CDC42BPA, ZNF138, B3GLCT, DNPEP, CNTLN, ATG16L2, EEF1AKMT1, ADCYAP1R1, NT5C2, UCHL5, KSR2, INSC, XCR1, LGALS16, TAP2, SLC22A13, PCDHA5, PGRMC2, PSME3, SESTD1, SPATA12, RIC3, PCDHA8, CCDC127, BTBD7, PCDHA10, LDOC1, SPAG16, ITPRID2, CACNG3, LBP, SCAI, FBXO31, PTP4A2, PCDHA12, NCK1, LY6K, PLA2G2F, FKBP5, H2BC15, E2F2, DERL2, IGSF5, PCDHAC2, SAMD12, SLC25A36, PRR23E, ZBTB37, MS4A13, ZFC3H1, AMOTL2, UNC5D, MON2, PCID2, THNSL1, SEMA7A, TAF9B, CHSY3, PBXIP1, C16orf86, C1orf105, SHTN1, PAG1, ZNF483, HIF1AN, IL13RA1, TMEM50A, TMEM221, KLF3, ELFN2, PRICKLE2, RAB3B, PRKAR2A, ZNF107, DAB2, C12orf71, DCAF8L1, NUDT12, EXOC8, ASPA, ALDH1L2, PGM2, E2F8, NMNAT2, CSRP3, CEP192, HSPBAP1, UBE2J1, OTUD6A, MAP4K2, FGF17, DOP1B, TAOK1, ATG14, TRMT1L, HOXD13, SAV1, TOP1, FOXP2, EDRF1, PURB, GALNT16, ZNF493, TP53TG3, PCDHA1, RTL5, PRKAG1, GRSF1, CDH6, PSMG4, IGSF9B, GRIK3, BEST1, INTS6, CCDC149, ZNF730, CSTPP1, IKZF2, SLC16A2, CXorf65, GRIN2A, GXYLT1, TCF12, PLAT, HUWE1, SYT16, FAP, CASC3, KIAA1549L, TMOD2, BAAT, CALCOCO1, ERI2, ANKRD39, BCAP29, GPX6, PCDHA11, AMMECR1L, HAPSTR1, PPIE, NRG1, ALG14, KIF1C, B3GALT4, POLR2G, MAPKBP1, IFIT5, STX5, MED1, GABRA6, POFUT4, SLC35A5, MEIS2, MRPS22, HACD4, NR3C1, SSRP1, LAS1L, PHACTR2, PLXNA4, ZFYVE1, FYCO1, ANKRD6, BAZ2A, PITPNA, KCMF1, ADPRH, HMGB3, FAM167B, LARP4B, TP53TG3D, NDRG1, PRKRA, SLC35F1, DHRS2, CA10, KLHL4, CNGA3, LRRC10, APC, IL17RE, ATRX, SCP2, ACP6, KNL1, LDB3, CHRM2, UBE2W, ZNF91, GDF5, TRPA1, PGR, PDYN, MED24, NKAIN2, ZNF726, SERINC5, APOLD1, TBCK, ING3, TXNDC16, TGFBR3, GDPD2, SALL2, FAM168A, SPDL1, ARPIN-AP3S2, PCDHA3, UBE2QL1, DBF4B, GFI1, SEC62, MAST4, ZNF708, SAP30L, CACNA1B, ZNF638, PDIA3, AR, BCCIP, GABRB2, IDE, HOXC10, DENND4C, XPO1, ALDH9A1, MIP, FAR2, HPDL, TPP1, FCRL5, DPH3, IPO5, CNKSR3, YAE1, ADCY10, BRAF, SV2A, MED13, PPP2R3A, SIRPB2, KLHL29, FBXO45, ADAM28, MACC1, CD302, ZNF652, SHISA7, ABCG2, ELF3, CBX5, CD160, FUT8, AGER, SNPH

Column: EC-18-0329-s002.xlsx-OB_miRNA_targets-Unnamed_74
Caption: Supporting Data 1
Genes (312): SFT2D1, ARL5B, CLOCK, MMP16, MAPK6, TENT4B, CYFIP1, GNAQ, PHETA1, ACER3, KCTD16, TET3, QKI, SLC25A48, RBM28, PABPN1, RNF145, STX7, G6PC2, ZNF649, MTRF1, NCOA1, INO80C, SLC8A1, NUDCD3, BNIP2, SHISA7, B3GALT5, PSMD1, RAB8B, MAP3K5, SAMD4A, LSM5, MTHFD2, C9orf152, DHX40, ATP8A1, IL36G, BAALC, CYBRD1, ZNF773, NDUFA5, TNS3, PRKCB, RBM11, CHIC1, KNL1, CSTF3, DMXL1, MAN1A1, RIC3, CD28, ZEB1, PCDH7, SEPSECS, TRMT13, IGF1, CD55, PTPRN2, LCOR, FDXACB1, IL6ST, ATP2A2, YTHDF1, HMGA2, GMFB, SOD2, GRIN2B, VEZF1, B4GALT5, SPAG9, SLC6A1, LRIG1, SEMA3A, FAXC, ACVR2B, PDE1A, CBFB, LRP12, LARP4B, KLHL13, ZBTB34, AFF2, SMG1, GOLGA4, VIT, AP3M1, MRPS6, SLC30A8, STXBP6, CTSS, NBPF3, BCOR, AASDHPPT, DUSP28, TM2D1, EXOC5, OCRL, IKZF2, XKR4, ZBTB21, PEX13, MED4, CNOT6L, ZMAT3, SRSF11, HDAC9, RND3, ZNG1F, HIPK2, ELOVL5, DNAJC27, SAP130, LNX2, PPM1L, HEMK2, CNOT4, ATL3, ZNF790, TNR, JADE1, CNTN6, MBD1, ANK3, OARD1, RYR2, RNF217, UNC5C, NDST3, WDR3, B3GALT1, MEMO1, SLITRK6, SLC5A3, CXCL6, UBE2D1, KCTD10, KRTAP4-1, ATP5MC3, SMARCA5, PNPLA4, CNST, UBE2V2, CTNND1, MAPK8, REEP5, FOXJ3, CAB39, MAN1C1, SLC39A10, KLF3, C9orf153, GOLT1B, DCX, TMEM65, PTEN, FGF9, LPP, HSPB8, DYNC1I2, PRDM8, TTC39B, MARVELD2, THRB, PAFAH1B1, NUFIP2, CXCL3, FSCN1, GCLM, PSMD12, UBE2QL1, PITPNC1, MEIS1, DDX18, S100PBP, LEF1, TBXA2R, PCGF5, SYNJ1, SSH2, PDS5B, CBL, CRLS1, CREB1, ARMCX3, C17orf58, MCEMP1, INPP4A, DICER1, GRM1, POPDC1, PPP1R12A, MYO5A, ZC2HC1A, SNAP91, ZBTB37, MAP3K20, SUZ12, N4BP2L1, OR1I1, NUDT21, NUDT4, API5, HACD2, IL24, ABL2, KLF7, CPOX, MEF2C, XPO4, GLCCI1, ZYG11A, CLCN4, ZNF12, HNRNPD, RIT1, SGCD, CDC5L, ZNF844, PRKG1, DNAL1, KCNT2, SMIM43, NFYA, DHX35, TAF15, CYYR1, GABRA4, RPGRIP1L, HDGFL1, MIA3, WWC3, LRP1B, INTS6, SLC30A1, DNAJB14, NCKAP1, CADM2, PYGO1, HRK, PDCD10, PGM2L1, CYBB, OGFRL1, PDE7B, ADRB3, YWHAG, NOS1AP, CREBZF, GIT1, FMN1, HSPH1, B3GALNT1, FAM153A, C21orf91, MR1, SARNP, HLF, SOS1, FOXD3, PTCH1, IGSF11, RAB27B, MINDY2, CSNK1G1, NUDT3, RSF1, EDIL3, EAF1, UBQLN1, SH3RF1, HNRNPUL2, HDGF, PPP4R3A, LSM6, DYRK1A, CPEB2, DYNC2H1, TMED8, CFL2, SIKE1, TMED10, CASK, RBBP5, ATP5PB, ZNF148, FAM169A, CHD9, GFOD2, YAF2, MTDH, STMN1, DDX5, DNAJC10, SCOC, ATG10, LZTFL1, SMAD5, AFF4, TMOD3, AMPH, IRAG1, ERC2, DCC, SPATA6L, REV3L, SPTY2D1, IQGAP1, SLIT3, C3orf80, CUL4B, ZNF423

Column: EC-18-0329-s002.xlsx-OB_miRNA_targets-Unnamed_75
Caption: Supporting Data 1
Genes (309): KNL1, SUZ12, PITPNC1, WWC3, DNAJB14, GNAQ, FMN1, CREBZF, NUDCD3, PGM2L1, FOXD3, DNAJC10, ZNF844, DNAL1, AFF4, LARP4B, NUDT3, CLCN4, VIT, NDST3, GMFB, SRSF11, CXCL3, PALS2, SFT2D1, CNOT4, KRTAP4-1, PCDH7, MEMO1, SH3RF1, CSTF3, CTSS, RBBP5, MAP3K20, HSPB8, MIA3, ZNF790, SLC25A48, HNRNPD, DHX35, TMOD3, RIC3, SNAP91, MEF2C, CUL4B, FDXACB1, NUFIP2, YWHAG, CBFB, WDR3, GRM1, GRIN2B, NUDT4, TRMT13, REEP5, ABL2, PSMD1, HSPH1, GABRA4, HEMK2, CADM2, NBPF3, CYBB, MED4, CLOCK, PABPN1, B3GALNT1, SLC30A1, SPTY2D1, SLC30A8, GIT1, HACD2, ZEB1, GOLGA4, CDC5L, CSNK1G1, CNOT6L, PDCD10, ACER3, FAXC, PCGF5, SHISA7, SEPSECS, IL6ST, SLC8A1, CREB1, TMED10, C3orf80, PRKCB, PRDM8, LSM6, CPEB2, IQGAP1, INPP4A, KLF3, SMAD5, MAP3K5, ARL5B, DNAJC27, LNX2, ZMAT3, SYNJ1, SEMA3A, QKI, KCTD16, TBXA2R, PAFAH1B1, PTEN, HIPK2, SAP130, ATL3, RPGRIP1L, DCX, ZNF649, MAN1C1, GFOD2, CHD9, UBE2V2, MAPK6, DHX40, DUSP28, GCLM, MTDH, SGCD, LZTFL1, DMXL1, CHIC1, EXOC5, ATP5PB, RSF1, PPP4R3A, FAM169A, ANK3, CAB39, PTPRN2, SLC39A10, PDE1A, C9orf153, ATP2A2, PSMD12, EDIL3, STMN1, BAALC, SPATA6L, HRK, IL24, MEIS1, IRAG1, FAM153A, CXCL6, HDGF, SOS1, PYGO1, UBE2QL1, LCOR, MINDY2, TMED8, FGF9, ATP5MC3, HDAC9, OARD1, S100PBP, KLHL13, RAB27B, CD28, TTC39B, KCTD10, IKZF2, IGF1, CRLS1, ZYG11A, TNR, SIKE1, DYRK1A, DYNC2H1, CYYR1, LRP12, ZBTB21, BNIP2, RBM28, VEZF1, API5, UBQLN1, CBL, YAF2, SSH2, PPP1R12A, FOXJ3, ZBTB37, RAB8B, ARMCX3, ZBTB34, PPM1L, DDX5, CNST, NCOA1, C9orf152, ZNF423, SLC6A1, LRP1B, AASDHPPT, ZNF148, TNS3, OCRL, REV3L, OGFRL1, ERC2, TM2D1, DDX18, MARVELD2, TMEM65, XPO4, LEF1, STX7, MTRF1, TET3, MTHFD2, CYBRD1, PTCH1, SPAG9, BCOR, CNTN6, THRB, LRIG1, HMGA2, FSCN1, PDE7B, CFL2, EAF1, STXBP6, HDGFL1, PNPLA4, TENT4B, C17orf58, HNRNPUL2, SAMD4A, YTHDF1, MBD1, PDS5B, G6PC2, AP3M1, SCOC, RND3, ATG10, NDUFA5, CD55, ELOVL5, SARNP, RIT1, UBE2D1, PHETA1, ZNF773, DCC, CASK, SLIT3, RYR2, MR1, ADRB3, NCKAP1, MYO5A, DYNC1I2, PEX13, C21orf91, XKR4, DICER1, LSM5, B3GALT5, HLF, AFF2, PRKG1, MCEMP1, SLITRK6, N4BP2L1, ZNF12, INO80C, ATP8A1, SMG1, MRPS6, MAPK8, GOLT1B, B4GALT5, GLCCI1, IGSF11, RNF145, SMARCA5, KCNT2, ZC2HC1A, MMP16, JADE1, CTNND1, SLC5A3, INTS6, MAN1A1, AMPH, OR1I1, NFYA, CPOX, KLF7, RBM11, UNC5C, LPP, B3GALT1, NOS1AP, NUDT21, POPDC1, RNF217, ACVR2B, IL36G, SMIM43

Column: EC-18-0329-s002.xlsx-OB_miRNA_targets-Unnamed_79
Caption: Supporting Data 1
Genes (1238): C16orf89, GPR82, STYX, URGCP, QTMAN, SMARCD3, CARNMT1, MTPAP, EREG, RASA2, SFXN5, PPARGC1B, TAOK1, SMOC2, KCNH8, REV3L, PHTF2, CDKN1A, ZDHHC1, UPF3A, REPS2, BTG3, ANKIB1, GLIS3, ARMH3, MKLN1, VEZF1, ST3GAL1, EPHA7, DORIP1, LRCH1, YIPF4, KCNJ10, SNX25, PRR15, CORO2B, MKNK2, TGFBR2, TNFAIP1, KMT2A, MCHR2, ZNF12, KMO, GPCPD1, PRDM6, TSPAN9, PHAF1, CC2D1A, TMEM154, PEAK1, CCDC50, SESN3, USF3, NUFIP2, MMAA, CDC42SE2, DIP2A, RNF24, RAPGEFL1, ELK4, REL, GMCL1, F2RL2, TENM4, PCDHAC1, GRIN2B, HYCC2, NME8, ATXN1L, RND3, RBM15B, PCDHA7, CADM2, ABCG4, ZNF827, CD274, SIKE1, SINHCAF, ATG7, GPD2, LDLRAP1, EZH2, MED17, RETREG2, CPEB3, ZNF704, AUNIP, EPAS1, UBE2W, UBE2D3, FBXO28, TCF7L1, ZBTB6, NEURL1B, MTMR3, PTGR3, RSBN1, C2orf69, KPNA5, MTDH, SYNPO2, FAM120A, KMT2C, VKORC1L1, TMX3, TAGAP, AFG2B, RAB8B, SAMD8, MIOS, NCKAP1, SNX8, PDE12, GALNT3, SLC17A7, POU6F1, ZNF566, APPL1, UBE3C, WDR64, CERCAM, ERI1, ATG16L1, MYO5B, PAG1, CBLN4, DNAJC13, PXYLP1, MIMS1, NHLRC3, PTPN3, UNKL, PARP6, DCLK2, GRAMD1A, MMP24, FOXL2, DDHD1, RHOT1, TBX3, MFSD8, PURA, MIDN, PAQR3, SPATA7, GAB1, RRM2, ST6GALNAC6, ARHGAP31, WDFY3, RETREG3, ERBB4, SLC7A11, B4GALT6, ACIN1, ARHGEF11, NF1, FZD7, CHD5, WFS1, DENND10, CERS6, SOS1, NUP58, RARB, ZNF280B, GUCY1A2, CREBRF, MRTFB, CAPN7, EIF4A2, PAK3, ZDHHC21, SLC40A1, PTGER4, EPX, PTGS1, E2F1, HDAC4, OXR1, SIK1, CRIPT, RAB22A, NUTM2F, UTP23, FGD4, DMTF1, SLC35E2B, MAPRE3, AMER2, FAM169A, ATAD2, TSC22D2, CRK, URI1, ADAMTSL5, KCNJ8, CXCL14, OR7D2, TXNIP, SLC24A2, RNF128, ARID4A, BTBD10, CHD9, UNK, WNK3, HIPK3, BCL2L11, CLEC4D, YES1, TBC1D9, NR4A3, VPS50, ABCG2, APBB2, SGIP1, RAPGEF4, EIF4G3, CLOCK, CAPRIN2, PPM1G, TSHZ3, PPP1R3B, OLIG1, LANCL3, SFR1, FICD, MAPK1, RUNX1, ENPP5, PPP1R1C, KCNE4, RBM12B, RASGRF2, RABGAP1, EXT1, GPR63, DNM3, EEIG1, UFSP2, TMED8, ZFHX4, KLF3, MOSPD2, SLAIN2, RGL1, MARCHF6, LZIC, GGCX, NPAS3, ARL4A, KAT2B, EGLN1, SETD2, ARHGAP26, NAA30, FRZB, KIAA1191, WASF3, TIAM1, KCNK10, GABBR2, SALL1, ATP8B1, STC1, SORL1, EXPH5, WDR36, MTF1, PIK3C3, EYS, CNOT7, MAP3K5, CCDC71L, BTG2, ITPRIPL2, MINK1, BPNT2, HMBOX1, STK38, CNOT6L, ZBTB8A, L3MBTL3, AGGF1, PGBD2, VPS13C, SLC30A7, PSMA2, SIRPA, PLSCR4, ZNF320, ZNF724, THAP6, RAPGEF5, YPEL2, SLC25A16, MYO9A, SLC6A5, REEP5, MPZL2, ZSCAN20, CFAP92, ASB4, LONP2, PCDHA3, TRDN, SOCS6, PRR14L, DPP10, METAP1, ZFYVE26, CAPN15, TRIM55, GPR6, GDA, DUSP18, JAZF1, PPP4R1, RNF180, IQSEC1, GALNT6, SMIM14, MYO1D, MAK16, HECTD2, PCDHA1, TMEM64, APCDD1, OSTM1, PDE1B, PCDHA6, PCDHA4, UBE2B, UBE2Q2, IPO9, LEPR, RORC, DAB2, CLIP4, ZNF445, MAPK8, EIF2S1, KCNB1, FBXL5, SPATS2, IGF2BP1, FNBP1L, PAWR, MAP10, FBXO43, TBC1D20, KLF11, LRP12, GGNBP2, LUC7L3, TOPORS, SMAD5, SPECC1, KANSL1L, CXCL8, HTR2A, KLHL2, ZBTB7A, OLFM3, TMEM127, KBTBD8, SNX21, ANKRD9, XIAP, DDI2, ATG2B, BMPR2, SMURF1, NTRK3, RACGAP1, P2RX4, PSMD12, WEE1, SH3PXD2A, RAB23, RAPH1, NANOS1, ZBTB47, RBBP7, TMEM245, RIMBP2, SLC2A4, EYA4, EPHA5, POU6F2, NUP35, GNS, NHS, TANC2, SUSD1, DNAJC10, RNF217, SLC16A12, DDX46, SRI, PDGFRA, ELK3, FAM177A1, NEK10, PHYHIPL, CTSS, TRIM11, USP31, SHC4, KIAA0513, FIBIN, PLAGL2, GOLGA6L4, DEDD, RD3, PURB, TTF2, ARL1, USP9X, ZC3H12C, TANC1, TCF4, ADGRD1, DOCK4, NEDD4L, PPP2CA, PCDHA8, ZNF2, DUSP2, RRP15, NR4A2, NTN4, AEN, SLC36A1, SLC12A3, TVP23B, ANK2, PHIP, SRGAP1, GINM1, SACS, PWWP3B, VASH2, AKTIP, SPART, COA5, PGAP1, PPP2R2A, SYAP1, UBE3B, NLRP3, TRIM59, STK3, HSPA4L, CHIC1, ZNF207, SNTG1, LHX4, PHLPP2, PDZD8, NCR3LG1, CDC40, SIPA1L3, MAP3K1, SCN2A, FEM1C, LMOD3, PAPOLB, CKAP2, VPS13A, MOB1A, CNTLN, ESR1, NOTCH2, AVL9, KIF3B, OSR1, FOXJ3, RPF2, SLC16A10, CIT, ZNF770, GLO1, USP32, C2CD4A, JOSD1, MBD5, NIN, FBXO48, HOOK3, SPRED1, SLC16A6, SMOC1, KPNA4, ANKRD50, ASXL2, SLC33A1, DNAL1, ZDHHC9, FYCO1, FOXC1, PBX3, BRWD3, TRIP11, TMEM200C, ZNF148, WDR26, TMCC1, IQSEC2, DRD1, PLCH1, WIPF2, RLIM, SSR1, RBL2, FAM135A, OARD1, G3BP1, NIPA1, SUCO, RASA1, ADSL, LAMP3, FAM8A1, BNIP3L, RTN2, GIGYF1, SLC11A1, PRRG4, SHISA6, NBEA, PHF6, SMURF2, LUC7L, RAB31, ULK1, NPM1, CDC37L1, ABI2, GNB5, LRRD1, FOXP2, EIF5A2, ST8SIA2, ZNF263, CNN1, AGTR2, RRAGD, PCDHA10, IPO7, STK33, DGKE, ZBTB21, VANGL1, USP6, ARHGEF10, CCSAP, ATE1, CORIN, SLC22A23, IFT88, SHTN1, CMC1, RNF13, CRY2, SKOR1, NRIP3, FBXO31, TCEAL7, APP, TSG101, CNGB3, NPAT, SERF1B, CCL1, XRN1, GJA1, EIF3M, ROCK2, XIRP2, FAM227A, TAOK3, ZNF506, TET3, RAB11FIP5, FAM222B, CFLAR, DYRK2, CEP126, CAMK2N2, ZNF512B, FAM135B, HEPH, SEC22C, ZFPM2, CTSA, DGKH, NTRK2, SLC8A1, MINDY2, GXYLT1, PEX5L, ZNF561, SLC35F5, NKIRAS1, NEMP2, FLT1, SQSTM1, PFN2, NIBAN1, FAT4, MAGI3, PTPRD, ERO1A, TUSC2, DLGAP1, PHACTR4, PDE5A, TTC39B, PKN2, GSTCD, C3orf70, MED12L, SMAD6, ARHGAP12, SPDYE1, TXLNA, PCDHA5, CEP97, POPDC1, ADAM28, PBLD, ARID4B, C6orf62, ELAVL2, CEP120, ITGB8, POLQ, DUSP10, KMT5B, AMPD3, EZH1, RSRP1, U2SURP, NETO2, CRYBG3, RFXAP, ETV1, MSR1, SERF1A, FAM168A, CNTN3, ZNF717, FRMD6, GOLGA1, FSD1L, ENAM, MYT1L, CHRNA7, MAP3K2, CAMK2N1, SAMTOR, MICB, SS18L1, FOXJ2, GMEB1, TP53INP1, TTC39C, VPS53, GAD2, TENM1, SLITRK4, TTPAL, IL6ST, ST6GALNAC3, DST, TMEFF2, CCND1, H2AJ, RIMKLA, TNKS2, TRIM37, ADAMTS5, OTUD4, EFR3A, INPP5F, DRAM2, KIRREL1, KCNJ6, JPT1, SPOPL, DMRTA2, TRAPPC14, BNIP2, FBXO40, POLR3G, SOD2, GABPB1, ACBD5, TRPM3, FAM117A, RPS6KA2, YOD1, C2CD2, ZBTB41, EID2B, TCF12, PLXNA1, PPP6C, EIF4E3, STK17B, PCDHA2, SLC46A3, RBSN, TP73, RIF1, CD69, RBL1, CNTNAP3B, RIMS2, GJA3, HLF, METTL14, BTBD9, NR2C1, CFAP68, TRIP10, NCOA7, CD46, LUZP1, ASTN2, RSL1D1, UBN2, BMP2K, PPP1R15B, ANKRD17, RPP14, PNPLA4, RUFY2, TVP23C, ZNF362, FER, AGFG2, RHOBTB1, LCOR, ANKRD29, STRIP2, ADGRB3, ALX4, PPARA, BAMBI, SSH2, ZNF597, MOSMO, SP9, LYPD6, TRIM36, TCP10L, ZFYVE9, CIC, PGM2L1, SAMD12, TTL, PRR16, SH2D5, NHSL3, FMNL3, CMTR2, FITM2, DNAJA4, DMP1, PRDM10, ZNF430, KLF10, STRBP, DNAJB9, HNRNPR, DSTYK, TMEM192, SCD5, GPR158, KLHL15, PCDHA13, F3, RYBP, PTPRO, DCUN1D1, RHOC, DERL2, UNC80, AKAP13, ATP1A2, DLGAP2, NTNG1, FRS2, ERC1, NABP1, RNF11, CRIM1, C6orf120, TRIM71, TMEM167A, RPS15A, HLA-DPA1, STRIP1, WDR37, GIPC2, GIT2, YTHDC1, MAN1A2, PBRM1, RASL11B, SCN1A, BRAF, HEG1, CENPQ, PLEKHA3, FNDC3A, IPO8, SGTB, DPH6, TPRG1L, ACOT11, CNOT12, IFIT5, HSPA8, FAM47E-STBD1, C18orf32, NBEAL1, NAPEPLD, LRFN5, AFF2, ST8SIA3, CHP2, SNX16, FRMD4B, CTTNBP2, S1PR1, ANKRD13C, IRAK4, TMOD2, STAT3, KPNA3, TMBIM6, KIF1B, FGD5, NEGR1, RNF150, GAREM1, SRSF12, ANKH, PDGFD, LDLR, CSMD3, CCDC144A, ZBTB18, SLC44A5, RNF2, INO80, F2R, PTPRT, STARD8, NKX3-1, GMPR, TTC31, CNOT4, MIER2, ZC3H7B, RAB5B, ASTN1, PLCXD3, GPATCH2, NCAPD2, NPL, PLXDC2, RBM34, TNRC6B, CALD1, SENP1, AQR, SNX3, RNF145, CABCOCO1, RNF6, M6PR, NCOA3, RGMB, TEX15, LHX8, F2RL3, TXNDC15, REST, NOL8, ECI2, FCHSD2, PHC3, PPP4R3B, DPYSL5, RBM28, ORMDL3, ATG14, LRRC10, MYCN, PTGFRN, AGTPBP1, MALSU1, TNFRSF10B, LHX6, GABRA1, PRDM11, GOLM2, CEP70, HAS2, ARAP2, SMAD4, MED13, RUNX3, ATL3, PTPDC1, PLEKHG1, TRIM66, ZDHHC17, RC3H2, FAM117B, E2F5, MKKS, LRRC20, PLAG1, CDC5L, ZBTB4, UBE2J1, BHLHE41, TET1, DCUN1D3, COMMD6, NEK9, CA10, BTN3A1, ADAR, TNRC6A, ZNF738, CAMTA1, AHNAK, EGR2, SUGT1, CBX8, RGMA, MUC17, GPR137B, FZD3, SERP1, UBR5, WNK1, LPP, NPAS2, FZD4, DNAJC18, NBL1, KIF5A, PRMT9, LMO3, WDR82, PTGDR, HECA, FRYL, HBP1, ARL4C, FAM219B, EMSY, E2F3, SRCIN1, ATP12A, PLS1, MEA1, SAR1B, DENND4C, MASTL, CYBRD1, TBC1D15, DPY19L3, PIP4K2A, TRIM3, EPHA4, ZBTB37, MAP9, BRMS1L, TUSC3, PCDHA11, XRRA1, CCSER2, ABCA1, SCN8A, BAHD1, ATG2A, RGS17, USP46, ERAP1, GPRIN3, TIMM17A, DENND11, ANGEL2, KIAA1671, RORA, PPP3R1, FASTK, GPR137C, MKRN1, EIF5B, COL9A1, RAP2C, SEPTIN7, ZBTB33, CSRNP3, L3MBTL1, CDC23, SEMA5A, SPAG16, UBXN2A, ATG5, WDR47, ZNFX1, RAET1E, SFT2D2, PON2, MFAP3L, PAFAH2, ELOA, PDLIM5, BCL11B, PCDHA12, TMEM106B, TMEM25, BMAL2, ARHGAP42, LRATD2, PLD5, SDC2, GLRA3, FGL2, CYP2U1, POU2F1, FJX1, KLHL28, BICRAL, GOLGB1, TRPV6, DENND2A, TNFRSF21, NFAT5, MAP7, MTERF4, TMEM168, MAPK7, ABL2, ZBTB8B, CNTN1, ZXDA, BAALC, ZNF791, RAB10, SDCCAG8, CEP43, BICC1, RAB27B, AAK1, SNX27, SLC7A2, ISM2, ZNF484, USP53, MAP3K20, PDCD1LG2, PTAR1, FURIN, RABEP1, INTS6, GAN, CEP192, PTPN4, CCNG2, OSBPL5, PBK, ATP2B1, SLITRK3, USP12, AKAP11, LSAMP, RPL17-C18orf32, ALG3, ETF1, ARHGEF18, SERTAD2, ERGIC2, TRIM13, REEP3, DNAJC27, PRRG1, TNRC6C, DACT3, CEP170, ZNF367, SLC39A9, FAM110C, CDCA7, NKX6-1, ZNF800, ARMC8, CHURC1, USP24, ZNF532, MCL1, SH3TC2, LIMK1, PRDM12, PSD3, SLITRK2, PKHD1, FAM9C, MAP3K9, MAPRE1, ATXN1, RRAS2, ADAT2, CSTF2T, TLE4, PAM, PTGER3, DYNC1LI2, DENND5B, CROT, CNOT6, MFN2, EIF4E2, FNDC3B, COX7A2L, TRIM8, ADARB1, MARCHF8, TEX14, KCNA1, RXFP1, RB1CC1, DYNLT5, EIF2AK2, ZBTB44, GPATCH11, SLCO5A1, JAK1, KATNAL1, CIP2A, SLC16A9, RSF1, VLDLR, HOMER2, PLIN5, SRPK2, ZNF239, GPR135, SEMA7A, HABP4, DDX5, OTUD3, SSX2IP, SGCD, PRR27, ANKRD52, TM2D2, FRRS1L, SNX12, IL17RD, TMEM123, CREB5, TRPS1, UBE2D1, KIF26B, PKD2, THAP2, IKZF4, MED7, XKR4, PGBD5, RAB11FIP1, FRMD4A, RAD1, TMEM100, MCMDC2, MTFMT, FIGN, PDS5A, OSM, RAB3B, TFAM, PAK5, SNX9, ZBTB9, DDIAS, TERF2, MSL1, CHRM2, LIMA1, RASSF2, FCHO2, BNC2, DENND6A, CFL2, MECP2, OCRL, PFKP, SNTB2, ZFP91, TES, NFATC4, EFCAB14, BAG2, CCDC68, CYP26B1, VIL1, UEVLD, MEMO1, CCNT2, OTUD1, EHD3, TBCEL, SAV1, AGFG1, PCDH15, SLC4A4, MRPL20, BMP2, FBXO21, PANK3, SLC25A27, PCDHAC2, DAB1, EIF4E, FBXL3, C9orf40

Column: EC-18-0329-s002.xlsx-OB_miRNA_targets-Unnamed_80
Caption: Supporting Data 1
Genes (1230): ZBTB44, TRPM3, ZNF566, F2R, LIMA1, SSR1, POPDC1, KPNA4, STARD8, PTAR1, ZNF738, SLC46A3, USP32, CAMK2N1, TFAM, TVP23B, ABL2, MOB1A, PHC3, PTGFRN, CEP70, VPS13A, EMSY, FZD7, UBE3B, MAP9, ZNF207, SETD2, ITPRIPL2, ERAP1, MEMO1, MIDN, CORO2B, EXT1, GOLGB1, PURB, MFSD8, RPS15A, PCDHA11, ZFHX4, NIPA1, AGTR2, RAB10, STYX, RAB31, KIF3B, ABCG2, TES, SHISA6, RAB27B, BPNT2, RAB11FIP1, PRMT9, RNF6, DNAJA4, PPP4R1, OSR1, RBM28, ATG2A, EIF4G3, CHRNA7, POLR3G, FOXC1, ANKRD13C, TAOK3, FAT4, UBE3C, ZDHHC9, EPX, MYCN, PANK3, PRR14L, PIK3C3, GIT2, PON2, ZFYVE9, STBD1, ZBTB4, TBC1D20, PCDHAC2, RAB3B, GNS, ANKRD29, RNF145, COA5, PLCXD3, MED12L, ZNF263, ZBTB47, RAET1E, TLE4, GOLM2, EFCAB14, RAP2C, RD3, PTPDC1, TCF4, UBE2W, MCMDC2, PDE1B, KMT2C, APBB2, F2RL3, PHACTR4, ZBTB21, PFN2, ACOT11, RNF24, FBXO21, ZNF367, ATP2B1, SNX27, YPEL2, TMEM168, PIP4K2A, AFF2, HECTD2, TRIM36, BTN3A1, VLDLR, GAN, RASA2, SLITRK3, VKORC1L1, UPF3A, NUP35, PCDHA2, TSG101, ALX4, RNF217, NBEA, SPART, FBXO40, CCDC71L, RTN2, SRSF12, SERTAD2, GPR6, MTERF4, CCDC50, DENND6A, FNDC3B, ARID4A, KIF5A, TUSC2, ZNF445, RPL17-C18orf32, CA10, SUSD1, DCUN1D1, RSL1D1, NPAS2, ATXN1, WDR64, PEX5L, SLC2A4, MAGI3, TMCC1, FBXO31, CRYBG3, POU6F2, TCP10L, IPO7, ZBTB37, TP73, QTMAN, RRP15, TXNDC15, RHOT1, ELK4, SLC44A5, SMURF1, LIMK1, SEPTIN7, ARHGEF11, CDKN1A, SLC33A1, BICRAL, DYNLT5, URI1, PGBD2, FAM135B, ZNF532, CCNT2, MAP10, WFS1, IFT88, EIF4E, RPS6KA2, SOCS6, AMPD3, PRR15, RIMBP2, ECI2, HLF, FGD4, FAM222B, C2CD2, FAM135A, MOSPD2, NCKAP1, MRTFB, EYA4, PNPLA4, ZNF484, FJX1, RAB8B, CREBRF, ST8SIA2, NUTM2F, SPATS2, AAK1, SPDYE1, FAM9C, TERF2, ZC3H12C, ARMC8, PDGFD, XRRA1, ENPP5, CHD9, MAPK8, M6PR, IPO8, NTNG1, SEMA7A, F3, RGMB, UNK, E2F3, URGCP, SNX8, RSF1, EZH2, CRIM1, GABBR2, RABGAP1, FOXJ3, ANKRD9, TMEFF2, DLGAP2, REST, SCN8A, TMEM123, STRIP2, ZBTB18, GMPR, USP12, CNTN1, NME8, NIBAN1, BMP2, TRIM66, TCEAL7, SLC11A1, HIPK3, MIOS, DAB2, FAM177A1, KAT2B, PCDHA1, ARHGAP31, GABRA1, DCLK2, CCNG2, PLD5, AGTPBP1, LSAMP, CRY2, CCDC144A, ZNF827, FCHO2, SNTG1, CDC40, SERP1, USP24, CD274, POU2F1, GPRIN3, CHIC1, BRMS1L, MTPAP, APP, HOOK3, CKAP2, SMAD6, KMT5B, MKKS, SLC30A7, OR7D2, TENM1, CYBRD1, UBN2, FIBIN, GPD2, CNOT4, CRIPT, AKTIP, HSPA4L, ZNF770, EIF4E3, OCRL, STRIP1, GPR82, CYP26B1, PLCH1, IGF2BP1, HEPH, MAN1A2, LDLR, HYCC2, ERGIC2, PHAF1, RRM2, SENP1, SLCO5A1, KMT2A, CNOT7, PLSCR4, CARNMT1, KPNA5, TSHZ3, PDGFRA, ARHGAP26, SSH2, JAZF1, GDA, TIMM17A, SPOPL, MAP3K9, TPRG1L, KLF10, ANK2, FMNL3, PTPN4, MED7, NANOS1, ADGRD1, NHLRC3, TMEM200C, SH3PXD2A, DDX5, ATG7, YIPF4, RUNX1, ATP1A2, DLGAP1, TTC31, SLC8A1, SCN1A, ZFYVE26, OTUD1, IQSEC1, RGMA, ACIN1, PPARGC1B, SEC22C, CEP192, PKD2, TIAM1, SAMTOR, CSTF2T, WDR26, NTRK3, ASTN2, AKAP11, UBE2J1, TAOK1, PTPN3, KIAA1671, SLC16A10, TBC1D9, GPATCH11, ARL1, PPP6C, SINHCAF, SNX21, LUZP1, HLA-DPA1, DMTF1, HBP1, WNK3, SP9, CPEB3, FEM1C, ETV1, CIT, NR2C1, SMARCD3, CFLAR, TMEM154, STK17B, SGTB, MUC17, LDLRAP1, DIP2A, NOL8, PCDHA7, TNFRSF21, SLC36A1, DENND10, CCSAP, MYO9A, PTPRT, EIF4A2, GXYLT1, CAMK2N2, CAPRIN2, SPECC1, HEG1, ZNF561, SUGT1, METTL14, DYRK2, PEAK1, HMBOX1, DENND11, CFAP68, ANKRD52, HECA, CADM2, FBXL3, IRAK4, BAMBI, GSTCD, AHNAK, RHOBTB1, SLC4A4, RBBP7, TTF2, RAB5B, ATXN1L, FURIN, EYS, OLIG1, CIP2A, RABEP1, TET1, PTGR3, SORL1, RGL1, MTFMT, KIAA1191, PAPOLB, SGCD, USP53, ST6GALNAC3, ZBTB6, ZBTB7A, PCDHA13, NR4A3, ATG5, CABCOCO1, USP9X, MOSMO, ADSL, NABP1, GRAMD1A, SIPA1L3, EXPH5, GJA3, SLC16A9, ABCA1, NOTCH2, IPO9, ZDHHC1, SLC16A12, DNAJC13, WDR37, ZBTB9, MECP2, MAP7, AMER2, PPP2CA, NKIRAS1, RSBN1, UBXN2A, TENM4, LHX6, MYO5B, L3MBTL3, ARMH3, RFXAP, OSM, BNIP2, REPS2, FER, LZIC, SH2D5, NPAT, SLAIN2, LRRC20, FITM2, PPM1G, GLIS3, GRIN2B, CDCA7, PURA, ORMDL3, MKLN1, PBK, CORIN, WEE1, AGFG1, STRBP, MED13, MAP3K20, TM2D2, TGFBR2, DDI2, CERS6, GPR158, CNTLN, ZNF512B, TSC22D2, GOLGA1, RRAGD, ZNF791, AFG2B, TAGAP, EPHA7, NPAS3, KCNJ6, ARHGAP12, BAHD1, DNM3, PLEKHG1, YOD1, MYO1D, TNFAIP1, LHX8, ACBD5, SERF1B, NAPEPLD, ATG2B, MAPRE1, GJA1, DENND4C, SFT2D2, TNFRSF10B, CXCL14, TOPORS, HAS2, RAPGEFL1, THAP6, PTGER4, AGO1, OSTM1, SMOC2, UNC80, SLC40A1, KLHL28, PHLPP2, TMED8, NLRP3, CMTR2, FASTK, CBX8, UBE2D1, MIMS1, ASXL2, ATL3, CDC5L, SNX9, SIRPA, PRR27, CCND1, UBE2B, FBXO48, MKNK2, NCOA3, DPYSL5, FZD4, SMAD5, AKAP13, ZNF320, AGGF1, EPHA5, COX7A2L, DSTYK, DST, ESR1, MAPRE3, MFN2, ERI1, RACGAP1, SPRED1, CEP170, FAM120A, ZNF717, NCAPD2, ZDHHC21, TANC1, CDC37L1, MED17, SDCCAG8, ALG3, ATAD2, SACS, ST3GAL1, FRS2, RNF150, PTPRO, TANC2, CDC23, GPATCH2, SIK1, GGCX, TRIP10, ETF1, FICD, CREB5, XRN1, SNX16, MAP3K2, HOMER2, B4GALT6, FYCO1, EHD3, NTRK2, PRRG1, PGM2L1, RORA, GPR137B, RSRP1, DUSP10, SAMD8, KCNK10, SLC6A5, NEMP2, RAB11FIP5, NF1, SFXN5, ANKRD50, PCDHA6, TRIM13, DRD1, TMEM106B, ARL4C, FAM168A, SMAD4, EEIG1, MBD5, ASTN1, FGD5, EREG, PPARA, DUSP2, CNGB3, ST6GALNAC6, INO80, VEZF1, C9orf40, RB1CC1, FRZB, PBX3, CNOT12, RIF1, PCDHA4, ZNF430, ISM2, GMCL1, ZNF704, PRDM12, LANCL3, PTGER3, FAM8A1, SDC2, RASL11B, DGKE, RNF2, RETREG3, ZNFX1, SLC7A11, PRRG4, SHC4, LONP2, TTL, TMEM25, SRPK2, FNBP1L, SRGAP1, PLIN5, P2RX4, AVL9, IQSEC2, KCNE4, TXLNA, INTS6, NRIP3, CHRM2, PLS1, RBL1, YTHDC1, SLC7A2, EIF3M, PLEKHA3, CMC1, PPP1R1C, ZBTB41, USF3, RUNX3, OTUD3, MYT1L, TRIM59, SCN2A, FRRS1L, STK33, APCDD1, CLIP4, C2CD4A, S1PR1, SAMD12, CYP2U1, ELAVL2, SLITRK4, MARCHF8, GLRA3, SKOR1, PAQR3, NEDD4L, USP46, FAM110C, TRIM8, PHIP, TRDN, CEP126, TRIM55, FBXO43, LCOR, CEP43, DERL2, RAD1, NEK9, FIGN, GAB1, GIGYF1, TMEM192, LMOD3, XIRP2, SLC25A27, SMOC1, TNRC6B, OTUD4, PAFAH2, ATG16L1, PHYHIPL, LPP, GINM1, CHP2, PHTF2, SEMA5A, ZFP91, SSX2IP, ASB4, C6orf120, EIF2S1, TMEM167A, MIER2, GPR63, ANKH, FCHSD2, CRK, AEN, MCHR2, FRMD6, TMEM64, SLC22A23, PRDM11, NCR3LG1, PCDH15, CDC42SE2, NFAT5, CXCL8, BNIP3L, KIRREL1, DEDD, PDLIM5, ADGRB3, RIMKLA, KLHL2, FBXL5, NHS, TNRC6A, EIF5B, CLOCK, CAPN15, GALNT6, ZNF800, WDR82, CAPN7, SCD5, SNX12, CIC, LUC7L, MAP3K1, TP53INP1, OSBPL5, C18orf32, NPL, KCNH8, ADAM28, FSD1L, ZNF12, PPP2R2A, GIPC2, L3MBTL1, F2RL2, PLAGL2, MSL1, ZFPM2, STAT3, RAB22A, EZH1, TEX14, TUSC3, BAG2, ANKRD17, PRR16, TRPV6, FAM169A, REL, KBTBD8, LUC7L3, CHD5, IL17RD, PBRM1, PDE5A, TEX15, TMOD2, ATP12A, PCDHA12, STC1, RPP14, NHSL3, KLHL15, RNF11, PLXNA1, RUFY2, MCL1, EIF5A2, LRATD2, GPR137C, ZNF239, CEP120, GARS1, BMAL2, ARL4A, ANGEL2, ERBB4, RNF128, MICB, RPF2, ELOA, PTGS1, KLF3, TRAPPC14, HNRNPR, CD69, LRRD1, UEVLD, POLQ, DDIAS, RAPH1, CCDC68, CSRNP3, RBL2, MAPK7, SQSTM1, KMO, FAM117A, MFAP3L, GAREM1, E2F5, FLT1, CFAP92, WDFY3, BAALC, CFL2, PDZD8, PCDHAC1, ZNF724, DCUN1D3, KCNJ8, VIL1, REEP3, GALNT3, ANKIB1, CAMTA1, ZSCAN20, TMEM127, REEP5, NPM1, UFSP2, DUSP18, TTC39C, EIF4E2, MEA1, PRDM6, C16orf89, DMRTA2, FAM117B, WDR47, PSMA2, FOXL2, PPP1R3B, ZNF506, NUFIP2, SLITRK2, SNX25, RBM12B, MMP24, BICC1, VPS53, DPH6, FAM227A, MPZL2, CC2D1A, KATNAL1, HTR2A, SIKE1, CENPQ, CHURC1, VPS13C, SMURF2, JPT1, SHTN1, DPP10, BMP2K, NEURL1B, DRAM2, TSPAN9, AGO3, PCDHA8, NR4A2, ADAMTSL5, CEP97, SLC25A16, UTP23, TMEM245, PDE12, BTBD10, ATE1, OLFM3, EFR3A, PAG1, SYNPO2, ERO1A, TNKS2, ABI2, EGLN1, SGIP1, SAR1B, ZDHHC17, TRIM3, KIF1B, BHLHE41, ATP8B1, PCDHA3, DNAL1, KCNB1, NAA30, RYBP, MINDY2, MMAA, DDHD1, DMP1, TCF7L1, GPR135, DYNC1LI2, FGL2, SYAP1, CCL1, C3orf70, RC3H2, DENND2A, ROCK2, GPCPD1, HDAC4, MKRN1, DDX46, SLC17A7, JOSD1, MAPK1, TTC39B, SOS1, GABPB1, GNB5, FOXJ2, ARID4B, CNTNAP3B, LRP12, CALD1, TRIM11, DENND5B, E2F1, SNX3, RASA1, HSPA8, DNAJC18, TMX3, YES1, PGAP1, SLC16A6, RBM34, EGR2, MSR1, PPP3R1, NCOA7, TET3, RAPGEF5, LRFN5, RAB23, CTSS, DNAJC10, DACT3, WDR36, METAP1, KIF26B, ATG14, ADAR, SMIM14, CERCAM, GOLGA6L4, NUP58, FBXO28, VANGL1, TRIM71, DGKH, RNF180, PDCD1LG2, NEK10, ZXDA, PLXDC2, APPL1, TMEM100, FRMD4A, NKX3-1, NBEAL1, PLAG1, REV3L, XKR4, RNF13, PKN2, PSMD12, AGFG2, WASF3, WIPF2, TRPS1, CNN1, PAWR, C6orf62, STK38, FOXP2, HABP4, EPAS1, G3BP1, DAB1, UBE2D3, PTGDR, EIF2AK2, FRYL, RORC, RND3, BMPR2, XIAP, RRAS2, KLF11, JAK1, ERC1, EID2B, PCDHA10, NIN, TBC1D15, SLC24A2, NEGR1, PWWP3B, MRPL20, CTSA, WNK1, PPP1R15B, IKZF4, MTMR3, INPP5F, SPATA7, FZD3, TBX3, TRIP11, SNTB2, MAK16, UBE2Q2, LRRC10, FNDC3A, TVP23C, COL9A1, SESN3, PDS5A, CNTN3, LMO3, RGS17, PGBD5, TNRC6C, ST8SIA3, TCF12, OARD1, ENAM, PSD3, KANSL1L, SFR1, ITGB8, LRCH1, DOCK4, IFIT5, SLC39A9, PAK5, ADAT2, KPNA3, MTDH, UNKL, KIAA0513, NFATC4, SAV1, IL6ST, KCNJ10, MARCHF6, SS18L1, RBSN, VPS50, RAPGEF4, SH3TC2, ELK3, FAM219B, KCNA1, TBCEL, SRI, NTN4, ZNF148, ZNF597, SLC35F5, H2AJ, GLO1, SERF1A, BCL2L11, BTG2, MINK1, PFKP, BCL11B, MAP3K5, GUCY1A2, AUNIP, ADAMTS5, C2orf69, PAK3, GMEB1, BRAF, POU6F1, RARB, LYPD6, PXYLP1, COMMD6, ZC3H7B, ARHGEF18, FRMD4B, PCDHA5, DORIP1, THAP2, ADARB1, RXFP1, STK3, BNC2, CLEC4D, NKX6-1, AQR, OXR1, ZBTB8B, RASGRF2, CBLN4, USP31, PKHD1, DPY19L3, DNAJC27, LAMP3, RASSF2, TMBIM6, TRIM37, NETO2, CROT, ZBTB8A, VASH2, CTTNBP2, CNOT6, BRWD3, LHX4, RETREG2, PAM, DNAJB9, RIMS2, ZNF362, SPAG16, EPHA4, UBR5, RHOC, PBLD, SLC12A3, PTPRD, CSMD3, SUCO, MASTL, LEPR, ARHGEF10, GAD2, ULK1, ARAP2, PARP6, BTG3, CD46, CCSER2, ZBTB33, U2SURP, BTBD9, PHF6, PRDM10, MALSU1, USP6, CNOT6L, SALL1, MTF1, ABCG4, RLIM, TTPAL
